Paper: PMC10154611
Gene lists read by software from the paper's tables and supplementary files (Rummagene). Names were converted to human gene symbols, whatever the organism studied; row order is not kept.

Column: Table_2.xlsx-KOG-Gene_Name
Caption: KOG, and CDD databases provided high confidence annotation to a total of 75,959 unigenes (**Table S2**)  Click here for additional data file
Genes (1794): PMPCB, ATP1A3, LRRC56, CSK, RPA2, ADCY9, ARSK, ALDH1A2, URM1, FEM1C, ECHS1, RANBP1, SLC1A7, CPPED1, RCCD1, NKTR, FOXRED2, PTPN14, ZMPSTE24, PIK3C3, PUS7L, CRISP1, EPRS1, ATRX, TBC1D24, WWOX, DRC8, TIMM23, RPS24, IFIT5, PDHA1, ATAD2, SEC24C, EIF4A3, ANKRD36C, KIF20A, KIF21B, ENO1, FTSJ1, HPCAL1, STT3B, AGAP3, ATP13A3, DPH3, CPN2, PPIE, PSMB2, SLC2A11, KDM5C, PSTK, ICMT, ERI1, ZC3H15, SLC37A1, RPL26, SLC23A3, COX15, NDUFA10, GTPBP4, LCK, NCOA7, NDUFA9, SLC35F5, DHRS7B, FLNC, HSF2, COPB1, MRPS5, TMEM68, CYP1B1, NUBP2, PDSS2, ACTC1, PARP9, IGFALS, CIT, GLRX3, GFPT2, ARL6, PYCR2, XPNPEP1, POLR2C, REXO2, ATP10D, MYO5A, CDC42BPB, TCEA2, GUSB, NDC80, DUSP12, TAF11, YWHAB, PPIL1, CH25H, CCNG1, TKT, CERS1, SEPTIN4, ALAD, MTHFSD, PLA2G6, XRCC3, MYO9B, PSMA1, SLC12A4, PHF11, PGS1, RAB39B, GCH1, FOXQ1, TRABD, CYB5R3, LRRK1, SETX, TCIRG1, C4A, BRD4, ZCCHC14, ZDHHC6, KIF5B, RTCA, ATP11C, NFKB1, LVRN, RASD1, RCL1, PLPBP, SRP54, DHX30, PTPN11, CDA, IRAK1, POLD1, PCBD2, PUS1, RIOK1, EML5, PSD, ATP2A3, SLC39A6, ANK2, GAS2L1, RALB, DHRS7, LRTOMT, NID1, PARP14, PAG1, KMT2D, D2HGDH, GALNS, POLB, ARL16, YWHAH, RPL27, PRDX2, ANKLE1, NID2, DDX5, FGD4, MCM3AP, AURKB, MRPL13, ALDH1B1, TSFM, DLG1, MASP2, AMT, BRWD1, PROZ, SERPING1, FDFT1, ATP2A2, IRAK4, CKMT1B, GTF2H3, SETD1A, BRWD3, POLR2D, JUP, AGPAT4, RPS13, ACSM5, KPNA5, ACAD11, SMURF2, MON2, UTP11, SEPHS2, SGTB, HINT3, PPT1, NFKBIA, HDAC5, MYO3B, ATP13A2, MAN2C1, RPL13A, CCNF, HACL2, SUCLG1, SETBP1, PTPN13, HK3, AMACR, GNPAT, PMM1, ZDHHC8, BPHL, IRAK2, PHYKPL, ESD, ISCA2, PMS2, KAT2B, POLE, VPS13C, CFI, BRD3, TUBA4A, ACTB, ABCC6, SBDS, DGAT1, UBA1, ABCB9, FMO1, UTP14A, MRPL2, LGR4, CES1, C3, IMPDH1, CNOT4, CDS2, GP1BA, AP1G2, DIS3L, LSM10, HELQ, MTG1, RAD50, CYB5R1, PCMT1, AIF1L, IDH2, SCPEP1, RNPEPL1, SEPTIN9, MTFMT, TANC2, THYN1, KLC2, SLC30A7, INPP5D, PPM1K, ALG13, GFM1, PRDX3, TRAP1, CLPX, PRDX6, SLC2A2, LUC7L3, DERA, XRN2, ABCC10, UBE2D2, NET1, SLC3A2, INVS, TBK1, GALK2, CYB5B, GTPBP2, UROS, ALDH8A1, H2AC19, UBE3B, ARL8A, SSRP1, LPIN2, NSF, ACTN1, RPL14, BBS4, PRSS53, PI4KB, MYH10, REXO4, AADAC, LRRC58, KDELR2, RHBDL1, CYCS, DCTN1, TPST1, RPLP1, SEC61G, POLD2, ATP13A1, AIFM2, SMARCD3, FGD1, POLK, CABP1, GDPD1, TLR6, A2M, AGBL3, NMT1, EIF4A1, ACTR2, VPS13A, UBE2D4, ASNSD1, TOP3B, CLIP1, CSNK2B, STAG3, AQP8, ARFGEF1, ADH5, CLIP2, FER, OGT, CTSB, CYP4F8, RPS26, PCSK4, LRRC8E, UFD1, PLAT, OCRL, HAO1, ATXN2, SLC11A1, PTGR3, ADIPOR2, ADIPOR1, SPTLC1, EIF2S3, NPR1, SF3A2, MCM9, CMA1, KATNAL1, SCLY, DUSP7, SERPINE2, RPL32, RANBP2, GMPS, SNRNP200, USP47, REXO1, WDFY1, EIF3B, TIMM17A, HMOX2, GBF1, EIF5A, NFKB2, DHX15, PPM1B, SLC9A7, LCP1, SSB, POLG, SF3B2, FOXJ2, ATAD2B, EXOC3, QTRT2, AZIN2, ACAP1, APPL1, SFT2D1, MRPL24, POLM, SUGT1, PUS7, PATJ, FOXP4, SHMT2, NUDT5, HSPA8, PSPH, RNASEL, MYL5, DPP4, USP34, DHX33, TARS2, FDX1, ECI1, ERAL1, CNOT1, HMBS, SLC35F2, RNASEH1, UBR5, RDH11, NIT1, ENTPD7, DHX9, RPS2, CA12, DOHH, GPR149, PODNL1, RAD51, PGGT1B, CHMP1A, FRK, RRS1, MLH3, GLDC, AMPD3, ING4, KMT2C, PPM1A, IFIT3, ENTPD4, SYVN1, PPP2R2D, HECTD4, TMX4, SF1, MNAT1, PTPN23, KCNQ5, CHD9, SIRT7, SLC38A3, KYAT1, GINS3, RAD23A, AGBL5, RANGAP1, CORO2B, USP9X, IMP4, ERO1A, ABCB1, ABCF2, ALDH1L1, STXBP1, RPS10, SNAPC4, A2ML1, MDN1, NUDT7, ABCC4, SYNE2, WRN, RPL24, F12, ATP5MC3, USP4, RPS15, TK1, PCCA, RFC5, TATDN2, TRMT1, KIF20B, RECQL4, CDC25A, ALDH3A2, MOCOS, TYSND1, RDH14, INO80C, DHX35, MCM7, CEP97, PRSS12, ARL11, GAPDH, EIF4E, BTK, PPP1CB, ACOXL, ACACB, ANKRA2, MAT2B, TONSL, REXO5, LRG1, MDH1, BRPF1, GCK, LRRC37A2, AKR1C4, GRTP1, UBC, TAP2, POLH, CENPA, KAT6A, KMT2B, PFDN6, INPP5B, GALM, ATP6V1E1, ARL8B, SSH3, EIF2AK4, PREP, OGN, TFAM, RMND1, PLA2G4B, SAT2, GFM2, NSUN4, USP9Y, ELP3, RNGTT, CERK, RUVBL2, CBL, CYP27A1, DDX18, TSEN2, DIS3L2, STX12, PTGR2, NIP7, OXA1L, POLR3B, MYO10, CTDP1, JAK1, SLC5A12, SEL1L3, FOXO4, TAF1, CYP2B6, SGPP1, CPSF1, GDPD5, PHC1, MEMO1, PDIA3, POLG2, ARHGEF11, COQ6, ZNFX1, ATP6V0A2, HERC2, RIPK4, PPM1G, ACAT2, FBH1, PIP5K1C, GSK3A, ABCD4, PLD2, TNFAIP2, C1S, STX11, IQGAP1, CPSF4L, AGK, ADCY6, RRAS2, MYORG, DCPS, NADK, KPNA4, MCM6, SLC1A5, CDC25C, DPH6, CARD10, TUT7, BCL3, ERCC5, ANKRD55, HIBADH, TTC8, NAT10, QPRT, ARAP1, SRSF5, HSPA13, GAPVD1, UBE2O, HARS2, CCT4, GZMB, MYO7B, PEPD, CDC34, ABCA3, TENT4B, NUBPL, SOD2, ARHGEF12, LYN, ENO3, ST14, SLC35B3, PRKAR1A, PRDX4, IPO7, RHOT2, EEF1A1, TXN2, DDX10, POLR2A, TFB2M, PIK3CB, TXNDC9, DDX54, COPG2, ACSL4, STYX, PAN2, ATP7B, CCT6B, TMEM116, COPS6, SERHL2, TPI1, HSD17B1, MPP1, EPHA3, UBE3A, CORO1A, MYH11, DBI, LDHAL6B, ASB3, FKBP1A, PPIL3, CTSF, NSUN3, MYO1D, PAQR7, SERPINB6, RFXANK, RPS9, FLNB, RSPH10B, TNS3, RPL11, USP13, ANPEP, ARL13B, EPPK1, GSPT1, ANK1, LARS1, TBC1D9, USP7, STXBP2, UBE2K, PYROXD1, ODC1, LSM2, DNA2, PIN4, RPS4X, MTO1, RCC1, UQCC1, CHDH, DNAJC7, AGPAT5, CAD, ILK, RTEL1, ENPP3, HSPA5, EFCAB13, TRUB1, LRCH3, MACF1, MPHOSPH8, PRKAG1, MOSPD1, ENGASE, LRRK2, REEP5, COQ3, FNTA, TADA2A, CLCN6, ADCK1, SEC61A2, MPND, KIF24, ASAP3, ACY1, PPIL2, GFER, RPL10A, IMPA2, NAE1, F9, TBC1D9B, TUBG1, USP33, ROCK2, SHANK1, ALDH1A1, USP19, AP1G1, ACBD5, ENDOG, SLC38A6, LRRC20, NAGK, ATP6V1F, GBA2, GGT5, DHRS11, PITRM1, DNAJC17, DMTF1, DENR, NOP56, PRODH, UBE2U, FANCM, NSMCE4A, SLC23A1, RUVBL1, PARS2, EML1, FLOT1, FARSB, ALDOC, IPO8, ABCB4, DCP2, TP53RK, TBCD, SLC39A13, RPF1, KANK1, ENTPD8, RHBDF1, MMAB, ABCC2, LYPLAL1, GSPT2, GALT, MYO15A, MAP3K9, DNAJC15, RPS12, KCNC3, AP2A2, KMT2A, ANKS3, DOP1A, MYO1C, ABCB10, CA5B, MBOAT2, NARS1, MSRB2, PRODH2, EIF2AK1, KIF9, PAPOLG, TMEM63A, ERCC2, REV1, ALPL, JARID2, TDRD7, SLC5A2, GART, GIT1, METTL17, AOPEP, CREBBP, PIGL, AGAP4, KIF7, DRP2, DLG5, EPHA2, H2AZ1, COA7, CCNJL, ACAT1, MAGI3, RGN, BARD1, EHMT2, CYC1, XDH, TMT1A, ACOT9, NDUFAB1, KMT5C, PGAP3, PITPNC1, KCTD9, AREL1, WWP2, PITPNA, GMPR2, HK1, SYNJ2, CLCN7, GAS7, KIF2C, PHYHD1, ERGIC3, METAP1D, CLPP, AGPAT2, FTSJ3, ERN1, HLTF, COX18, OSGEPL1, ANGEL2, RPSA, ACHE, NPEPPS, DNM1, RIT1, KCNAB2, DELE1, PFKP, RRBP1, AP1B1, NME3, PLEC, ZDHHC17, RPS23, MSMO1, CA3, PPOX, NOS2, DRG2, WARS1, MUS81, LARP1, USP45, ZGRF1, COASY, ATP2C1, HMG20B, TPSAB1, NUDT19, LARP6, TNS1, WDR17, MTRF1, NRDC, INPP5E, USP31, MTHFR, HECTD1, UBTF, CIAO2A, ISG15, TUBA8, CDC42BPA, SEPTIN11, TLDC2, CPOX, TMEM41A, METTL5, GYG2, ERO1B, C5, LRRC40, BRPF3, ACTA1, ACVR1, CES2, TCP1, ERCC6, SULF2, RIGI, EML3, TARBP1, CYB5R4, GAR1, ADH6, DPP9, ATP11A, PIP4K2C, CRIP1, FECH, CNNM4, LACTB2, COMTD1, CYP4V2, NOC3L, RPS6, FOXL1, NARF, HACD2, PIGN, YRDC, RPL13, RAD54L, GGT1, PCSK9, CHD2, NCEH1, USP40, ANKRD9, PNKP, ACTG1, ESPN, ISLR, MSH2, TBC1D8, SLC10A5, UPF1, TSLIG1, RBBP6, SLC23A2, AIMP1, LNPEP, KANSL3, G2E3, MRPL38, NUDT12, DNAJB14, DERL1, ME1, MIB2, SLC39A7, ZCCHC2, HSPH1, RPL21, KCNS3, RRM1, CYB5D1, UQCRC1, ATP11B, MIB1, CCT5, RPL23A, CNNM3, PLS1, IQSEC1, ADA, PDIA6, POLR3A, PC, KRAS, ATP2A1, CTSA, USP20, UAP1, RABGAP1, CFB, ME2, SNRPD2, ABCA8, GGACT, ARFGAP1, PRUNE1, SLC7A7, FKBP9, MSH5, RTCB, HECTD2, ATP7A, EP400, CKM, SEC61A1, AP4S1, PIP4K2A, TIMM17B, SNU13, CNNM2, QRSL1, HSPA9, MRPL4, ATAD5, STX16, SLC6A6, GDI1, PIGK, PSMC1, SLC38A9, SRF, CRY2, TRPA1, MMD, POLR2G, ACAP3, UBE3C, POLR2B, KIF1A, HYI, PPP4C, DDX47, MXRA5, HEXA, TCF20, FYRD1, SYNJ1, FDXR, KDM6A, THNSL1, COQ8B, TTC28, IQGAP2, NFYA, ALAS1, TRMT2A, STAG1, GLS2, MARCHF1, ARSA, ACCS, FGD3, ABCA10, XRN1, IL4I1, SPTBN1, TAF6, SLC6A4, ACAA2, USP6NL, MMEL1, MBTPS1, RHEB, AP2B1, PAQR6, PLEKHH3, DUS1L, UBLCP1, POLR2L, SHPK, CHKA, TNKS, CHMP1B, CCNC, MEF2B, SGSH, ACTL6A, ECI2, USP32, KIF13B, MBTPS2, TTF2, HSD17B13, ACBD4, USP18, TRMT61B, AKT2, ACSF3, PI4KA, PRKCI, ZDHHC14, DCLRE1C, STAG2, EEF2, RPS28, PIF1, ADGRA3, UTP23, PRELP, ALDH1L2, DNAJC11, SEPTIN10, ANKRD44, DNAH14, ASAP1, TYK2, PBK, RRAD, GAPDHS, BCKDK, POLR2F, TPP2, HSP90AB1, KATNAL2, PDHX, CPSF4, FNTB, PLPP5, TMEM41B, SRSF9, PRSS8, YJU2B, GATB, TREX1, LRRC24, TMEM64, FKBP15, RIOK3, SLC15A4, TTC12, GPT, AARSD1, AUP1, SORD, ANKRD52, AP4E1, CCNL2, BMPR2, RNF113A, DHX38, CUL4A, ALDH18A1, EEF1G, PIKFYVE, ORMDL3, ABCD2, ZFP36L1, AKR1E2, CHKB, DQX1, ECM2, YWHAG, PPP2CB, KSR1, ACSM3, GPX4, VAMP7, TRRAP, APTX, ERCC6L2, QTGAL, AP4B1, ECHDC1, FPGS, PBLD, COQ5, NIT2, ACO2, DDX60, BRD2, APPL2, HDAC10, SLC30A4, PPID, SLC39A8, ACACA, DAPP1, KIF21A, P4HB, GORASP1, KIF3A, ASH1L, NIF3L1, HDAC9, GLUL, MDH1B, PAQR9, SPNS2, ASPN, DHRSX, GFOD1, ANKRD28, CA6, AGMAT, PPT2, CTU1, NPR3, AARS1, IDE, STARD9, CYTH2, ADGRL4, CCT7, HERC1, ARSL, TASP1, SDHC, HECW2, SMYD5, PHIP, PRMT3, PIK3C2A, AMMECR1L, GINS2, ATP6V0D1, LRMDA, BRIP1, UBQLNL, LHPP, TAT, HDAC8, RPL17, HELLS, PPP3CA, LIAS, BCS1L, ASAP2, LDHD, SAMHD1, UBQLN1, XRRA1, PTPN2, METTL3, NACA, MTIF2, PRTFDC1, SPECC1L, GBA1, GPI, FDX2, PPIF, ACO1, HSD11B1, PEBP1, SMYD4, IGHMBP2, WAC, FLNA, SEPTIN7, BTD, TBC1D3G, ATAD3A, DIP2A, CYP51A1, MICAL3, ABCA12, TBC1D2B, PCNA, NPR2, DPM1, GPD2, REV3L, PLEKHG5, DMC1, UBA7, TIA1, POLR2K, SENP6, GALE, SERPINA3, ARHGEF28, CBR4, KAT6B, ZCCHC9, SPTBN2, RABGGTB, DDX28, GINS1, GTPBP6, SNX10, MT-ND5, REM2, DST, UBE2W, RPF2, L2HGDH, SMC5, PTPRF, AKT1, NMT2, AGAP2, ALKBH8, COX11, FAHD2A, IPO9, PECR, CDKAL1, DPYS, ZDHHC20, CYP2R1, FKBP11, ANKMY2, FIP1L1, AKR1C1, CTDSPL2, DHX32, POLR1A, SETD7, NDUFS3, UBE2L6, ABL2, MPG, DNAJC3, GDE1, AGTPBP1, RECQL, PIGG, RPS19, RFC2, ERCC6L, POLR1C, CNOT8, TBC1D25, MRPL20, MRPL22, OXR1, ATP2B1, ATPSCKMT, CIAO2B, MARCHF10, LPCAT1, UBL7, PTPA, PRPS2, ERGIC2, PPP5C, PSMD4, NFU1, SLC26A6, HSPBP1, RPP38, TUBB, SNRNP35, MYH9, CHD3, JPH4, PTPRB, IVD, TMBIM4, SERPIND1, EXOG, KYAT3, NME2, EIF2B3, NYNRIN, ABCB6, NOB1, BDH2, SQLE, SLC10A1, SLC12A7, UBE2R2, ABCA5, ZMYND15, ACP5, TBP, MTARC1, RECQL5, ERMP1, ETF1, FICD, ASPH, SLC9A1, CTH, ALKBH7, ADI1, ALS2, POLA1, PRSS22, PRSS51, CNN1, ATXN2L, FIGNL1, CYP27B1, AGFG1, TBC1D10A, PCBD1, TADA2B, SCFD1, TRIP12, CCNL1, PUM1, SLC20A2, ASMTL, ABHD8, HDAC7, FOXK2, SATL1, LUM, KPNA2, SUMO2, DCAKD, MRPS10, RSPO3, FES, GPT2, LRIG2, RNF5, CTDSP2, PKLR, RCC2, DDX31, TANC1, SUPT6H, SETDB2, KDM1A, STIP1, SLC35B1, ING3, CARS2, GUF1, RAD52, TRMT11, UNG, ABHD17B, USP25, ANKRD42, COPG1, SRP19, GINS4, EVPL, AK1, NUDT4, IQGAP3, APOD, DDX11, SLC25A17, LRRC61, CDC50B, EPM2A, THADA, VPS13B, GLIPR2, CYP7A1, DHCR24, EP300, CHD1L, JAZF1, ASB1, RPP30, RARS2, SEPTIN1, LYPLA1, LARP7, MRE11, GNL3, GSK3B, RMND5A, BMS1, POLR1B, MAF1, CYP2D6, RPL15, RPL34, POLE4, CERS2, SLC35H1, SMC2, CHD1, NPHP3, ASPHD2, MARS2, LTN1, ACTR3B, AKR1A1, CDC73, CKMT2, ISYNA1, ETFA, GOT1, BPNT1, ABCA13, IPO11, DSP, SNRPA1, PPP1R12B, CUL2, LIG3, TATDN1, CNOT3, TEC, MRPL12, ACTR1A, MYL6B, RRM2, HPRT1, RPL7L1, USP15, ARF3, CA5A, SULF1, YAP1, AP1S3, NDOR1, ACR, OTC, MYSM1, NAALADL1, LRIG1, MOCS2, DHRS1, DHRS12, PNKD, ACTR8, HGSNAT, SRCAP, PEX1, PGP, ARHGEF2, TK2, HDAC1, PRR7, TUBB6, SF3A3, RPS16, PLA2G4A, YME1L1, KIDINS220, SLC9B1, DUSP4, MYO19, KDELR1, UGDH, AKT3, ESYT1, PNP, ADAT3, SPOUT1, XPA, FAR1, SLC30A6, SMC1A, RHOV, MAMDC4, NOP58, PCYT2, SGSM1, NSD3, KAT5, TBC1D10C, DDX21, ABCC3, LTA4H, SSH1, TMEM250, HEMK1, MASP1, IMPA1, PPP1R7, PYROXD2, FDPS, DROSHA, MEF2D, ATP1A1, MND1, CTSS, ERCC1, PPIA, PLA2G7, BUD23, IMP3, UBE2I, SIRT2, PPP1R14B, HDAC6, ISCA1, HAS1, KDELR3, COMT, CHP1, CIAPIN1, MARCHF3, GLOD4, VPS13D, AKAP13, ING1, POLR3F, SKIC2, PCSK7, MBOAT7, MARCHF2, ACSS3, ARFGAP3, GPX1, LRFN1, NFATC2IP, TCEANC2, HASPIN, SCRIB, POLA2, BPTF, FH, ELAC2, ACVR2A, LONP2, PALS1, ACAD10, SERPINA1, DDX42, ZZEF1, IDH3A, ITCH, ATP5F1C, PGM2, GPCPD1, PMPCA, ALDH2, SLC9A9, ELOF1, ARL4D, UBE2S, MAGEH1, PITPNM1, MRRF, ABCA2, STYXL1, MANBA, FCSK, SHMT1, SMARCA2, PARP15, TIGAR, PSMB8, RHOBTB3, EEF1D, ABCA6, PHB1, GRPEL2, ENO2, ABCA7, YTHDC2, CDK5RAP1, ACVR2B, SGSM3, PHLPP1, C2orf81, PRMT9, PIGA, PYGB, RFC4, ADD3, SSH2, RETSAT, RABL2B, CNOT6, RAD54L2, PTPRS, TMEM256, OASL, KLKB1, DDX17, SMG1, FOXG1, SUPT5H, SLIT2, UBE4A, MAK16, SLC35D4, DCLRE1A, NDUFV2, XPO5, SPTBN4, NMNAT1, SMURF1, GLIPR1, ESF1, KDM5D, YIPF5, DDX3X, UBA6, SLC35A1, KDM6B, SLC9A3, PTPRC, LDHA, SF3B1, ENPEP, COQ10A, ME3, HDAC4, SETD1B, TGFBI, ABCG8, ASS1, DECR1, RPL31, KCNIP4, MYL10, MTR, ACTN4, DCN, VWA8, ARMC8, GTF2B, MUTYH, BIRC6, PELO, TTF1, HACE1, VAT1, USP24, SMTN, TNNC2, MST1R, FBL, MCM5, PISD, SEPTIN6, CARS1, SYNE1, PDK3, OPA1, RAP1A, FUCA2, CYP2C8, STX8, UPP2, HUWE1, MTARC2, FAAP24, TOP3A, MKKS, SLC6A12, RPS14, DUS4L, SENP8, MAP3K10, KAT2A, MRPL32, DECR2, DTYMK, MED26, RHBDL2, ANKRD54, XPO6, DNM1L, NFYC, RPE, CEL, PDPR, ABHD11, SLC6A9, CCT6A, QDPR, CHMP2A, CLMN, SLC9A8, BAZ1B, IKBKB, DBT, NEDD4, HNRNPM, SIL1, STX1A, MYO18A, PRIM2, COQ7, MSH3, CDC27, ACTA2, MLH1, TSR1, GTF2H4, SETMAR, SNX3, SENP1, ACP1, PUM2, YEATS4, CLEC2D, ATP8B3, COQ4, EXO1, IBTK, ISG20, ATP6V0A1, SNX12, CERS5, CACUL1, HYOU1, WDR59, CARM1, DNAJB7, SEC23A, MCM2, SDCBP, PYGL, CSTF2, MAP3K20, SLC35A5, ABCD3, TOX2, MOV10, NME7, RPS27, LARP1B, MYL11, TAF5L, ARAP2, PHGDH, SERPINH1, RHOC, ATP13A5, PIK3CA, DDX51, COPS5, CYB5R5, LONP1, FKBP3, TXNRD1, BAZ2B, TNKS2, DDX56
